Paper: PMC9290982
Source: Rummagene, which extracts columns of genes from supplementary tables. Genes are given as human symbols even where the study used another organism, and not in the table's order.

Column: PROT-89-1577-s001.xlsx-Sheet1-UniProt
Caption: PDB. 16 , 17 The list of GPCR structures used is available from the **Supporting Information**  Appendix S1: Supporting Information  Click here for additional data file
Genes (16): AGTR1, S1PR1, ADRB2, OPRM1, OPRK1, CXCR4, FFAR1, CNR1, CCR5, P2RY1, ADRB1, DRD3, LPAR1, OPRD1, P2RY12, HRH1
